Paper: PMC9744865
Source: Rummagene, which extracts columns of genes from supplementary tables. Genes are given as human symbols even where the study used another organism, and not in the table's order.

Column: 42003_2022_4328_MOESM2_ESM.pdf-0-Cytokine_CSF2
Caption: gene was inserted under the promoter of cardiomyocyte-specific gene cardiac myosin light chain 2 (cmlc2)3**1**  Supplementary Information
Genes (27): AGT ANGPT2 CSF1 CSF2 CSF3 CXCL12 EDN1 EGF FGF2 FGF7 HGF IFNG IGF1 IL13 IL1B IL2 IL4 IL5 IL6 IL7 LEP NRG1 TGFB2 TGFB3 TNF TNFSF11 VEGFA
